Paper: PMC6082743
Source: Rummagene, which extracts columns of genes from supplementary tables. Genes are given as human symbols even where the study used another organism, and not in the table's order.

Column: v1.xml-Table_2-Unnamed_0; v1.xml-Table_3-Unnamed_0; v1.xml-Table_4-Unnamed_0
Genes (9): CCL5 IL10 IL13 IL17A IL2 IL4 IL5 IL6 IL7
